Paper: PMC10853944
Source: Rummagene, which extracts columns of genes from supplementary tables. Genes are given as human symbols even where the study used another organism, and not in the table's order.

Column: nihms-1957780.nxml-Table_1-Abbreviation
Genes (17): BTD, C1R, C2, C3, C4B, C5, C8B, C9, COL5A1, COLEC11, CRISP3, ECM1, HP, HPX, PZP, SERPINA10, TFRC

Column: nihms-1957780.nxml-Table_2-Abbreviation
Genes (5): CHAD, FGFBP2, FLT1, PRG4, PROCR

Column: nihms-1957780.nxml-Table_4-Abbreviation
Genes (7): ANG, COL5A2, COL6A1, COL6A3, FBLN1, IGFBP6, UBA52
